Paper: PMC9188257
Source: Rummagene, which extracts columns of genes from supplementary tables. Genes are given as human symbols even where the study used another organism, and not in the table's order.

Column: 13046_2022_2397_MOESM12_ESM.csv--Supplementary_Table_5_Association_of_expression_of_Immune_checkpoints_with_OS_in_pan-cancer_HR_is_the_hazard_ratio_for_death
Caption: CD276 gene was significantly associated with survival in pan-cancer analysis (Fig. 4A, Supplementary Table **5**)  Additional file 12: Supplementary Table 5. HR table for Immune checkpoints in pan-cancer
Genes (33): ADORA2A, BTLA, CD27, CD274, CD276, CD28, CD70, CD80, CD86, CTLA4, HAVCR2, ICOS, ICOSLG, IDO1, IL2RB, KIR2DL1, KIR2DL3, KIR2DL4, KIR2DS4, KIR3DL1, KIR3DL2, LAG3, LGALS9, PDCD1, PDCD1LG2, TNFRSF14, TNFRSF18, TNFRSF4, TNFRSF9, TNFSF4, TNFSF9, VSIR, VTCN1

Column: 13046_2022_2397_MOESM8_ESM.xlsx-Sheet1-Supplemenatry_table1_Immune_subpopulation_signatures_and_their_genes
Caption: and among cancer types (pan-cancer), using the gene expression signatures of previously published datasets [5**1**]  Additional file 8: Supplementary Table 1. Immune subpopulation genesets
Genes (17): BCL11B, CD2, CD28, CD3D, CD3E, CD3G, CD6, CD96, GIMAP5, ITM2A, LCK, NCALD, PRKCQ, SH2D1A, SKAP1, TRA, TRAT1

Column: 13046_2022_2397_MOESM8_ESM.xlsx-Sheet1-Unnamed_1
Caption: and among cancer types (pan-cancer), using the gene expression signatures of previously published datasets [5**1**]  Additional file 8: Supplementary Table 1. Immune subpopulation genesets
Genes (36): ABT1, APBA2, ARHGAP8, CAMLG, CD8A, CD8B, CDKN2AIP, DNAJB1, FLT3LG, GADD45A, GZMM, HAUS3, KAT6A, KLF9, LEPROTL1, LIME1, PF4, PPP1R2, PRF1, PRR5, RBM3, SF1, SLC16A7, SRSF7, TBCC, THUMPD1, TLE5, TMC6, TMEM259, TSC22D3, VAMP2, ZEB1, ZFP36L2, ZNF22, ZNF609, ZNF91

Column: 13046_2022_2397_MOESM8_ESM.xlsx-Sheet1-Unnamed_2
Caption: and among cancer types (pan-cancer), using the gene expression signatures of previously published datasets [5**1**]  Additional file 8: Supplementary Table 1. Immune subpopulation genesets
Genes (16): APBA2, APOL3, CTSW, DUSP2, GNLY, GZMA, GZMH, KLRB1, KLRD1, KLRF1, KLRK1, NKG7, RORA, RUNX3, SIGIRR, ZBTB16

Column: 13046_2022_2397_MOESM8_ESM.xlsx-Sheet1-Unnamed_3
Caption: and among cancer types (pan-cancer), using the gene expression signatures of previously published datasets [5**1**]  Additional file 8: Supplementary Table 1. Immune subpopulation genesets
Genes (26): APBB2, APOD, ATP9A, BST2, BTG3, CCL4, CD38, CD70, CSF2, CTLA4, DGKI, DOK5, DPP4, DUSP5, EGFL6, GGT1, HBEGF, IFNG, IL12RB2, IL22, LRP8, LRRN3, LTA, SGCB, SYNGR3, ZBTB32

Column: 13046_2022_2397_MOESM8_ESM.xlsx-Sheet1-Unnamed_4
Caption: and among cancer types (pan-cancer), using the gene expression signatures of previously published datasets [5**1**]  Additional file 8: Supplementary Table 1. Immune subpopulation genesets
Genes (34): AQP3, ATF7IP, ATM, CASP8, CDC14A, CEP68, CREBZF, CYLD, DOCK9, FOXP1, FYB1, HNRNPH1, IFT38, INPP4B, KLF12, KMT2A, MAP3K1, NEFL, NFATC3, PCM1, PCNX1, PHC3, POLR2J2, PSPC1, REPS1, RPP38, SLC7A6, SNRPN, ST3GAL1, STX16, TIMM8A, TRAF3IP3, TXK, USP9Y

Column: 13046_2022_2397_MOESM8_ESM.xlsx-Sheet1-Unnamed_5
Caption: and among cancer types (pan-cancer), using the gene expression signatures of previously published datasets [5**1**]  Additional file 8: Supplementary Table 1. Immune subpopulation genesets
Genes (13): AKT3, CCR2, DDX17, EWSR1, EZR, FLI1, GDPD5, LTK, MEFV, NFATC4, TBC1D5, TBCD, TRA

Column: 13046_2022_2397_MOESM8_ESM.xlsx-Sheet1-Unnamed_6
Caption: and among cancer types (pan-cancer), using the gene expression signatures of previously published datasets [5**1**]  Additional file 8: Supplementary Table 1. Immune subpopulation genesets
Genes (23): ANP32B, ASF1A, ATF2, BATF, BORA, CD28, DDX50, FAM111A, FRYL, GOLGA8A, ICOS, ITM2A, LRBA, NAP1L4, NUP107, PHF10, PPP2R5C, RPA1, SEC24C, SLC25A12, SRSF10, TRA, UBE2L3

Column: 13046_2022_2397_MOESM8_ESM.xlsx-Sheet1-Unnamed_7
Caption: and among cancer types (pan-cancer), using the gene expression signatures of previously published datasets [5**1**]  Additional file 8: Supplementary Table 1. Immune subpopulation genesets
Genes (32): B3GAT1, CDK5R1, CHGB, CHI3L2, CXCL13, CXCR5, ELAPOR1, H4C12, HEY1, ICA1, KCNK5, LDLRAD4, MAF, MAGEH1, MRTFB, MYO6, MYO7A, PASK, PDCD1, POMT1, PTPN13, PVALB, SH3TC1, SIRPG, SLC7A10, SMAD1, ST8SIA1, STK39, THADA, TOX, TSHR, ZNF764

Column: 13046_2022_2397_MOESM8_ESM.xlsx-Sheet1-Unnamed_8
Caption: and among cancer types (pan-cancer), using the gene expression signatures of previously published datasets [5**1**]  Additional file 8: Supplementary Table 1. Immune subpopulation genesets
Genes (26): ADCY1, AHI1, ANK1, BIRC5, CDC25C, CDC7, CENPF, CXCR6, DHFR, EVI5, GATA3, GSTA4, HELLS, IL26, LAIR2, LIMA1, MB, MICAL2, NEIL3, PHEX, PMCH, PTGIS, SLC39A14, SMAD2, SNRPD1, WDHD1

Column: 13046_2022_2397_MOESM8_ESM.xlsx-Sheet1-Unnamed_11
Caption: and among cancer types (pan-cancer), using the gene expression signatures of previously published datasets [5**1**]  Additional file 8: Supplementary Table 1. Immune subpopulation genesets
Genes (26): CCL19, CD34, CD72, CTLA4, FOXP3, GADD45B, GEM, IL33R, IL9R, MADCAM1, MYH10, NCF2, RCSD1, RYR1, SELE, SELP, SFRP1, SIT1, TGFB1, TIGIT, TLR10, TLR2, TLR7, TLR8, TRAF1, WIPF1

Column: 13046_2022_2397_MOESM8_ESM.xlsx-Sheet1-Unnamed_12
Caption: and among cancer types (pan-cancer), using the gene expression signatures of previously published datasets [5**1**]  Additional file 8: Supplementary Table 1. Immune subpopulation genesets
Genes (28): ADARB1, ALDH1B1, ATL2, BCL2, CDC5L, FGF18, FUT5, FZR1, IGFBP5, LDB3, MAPRE3, MCM3AP, MRC2, NCR1, PDLIM4, PPP4R3A, PRX, PSMD4, SLC30A5, SPN, TBXA2R, TCTN2, TINAGL1, XCL1, XCL2, ZNF205, ZNF528, ZNF747

Column: 13046_2022_2397_MOESM8_ESM.xlsx-Sheet1-Unnamed_13
Caption: and among cancer types (pan-cancer), using the gene expression signatures of previously published datasets [5**1**]  Additional file 8: Supplementary Table 1. Immune subpopulation genesets
Genes (10): DUSP4, FOXJ1, LPCAT4, MADD, MPPED1, MUC3B, PLA2G6, RRAD, TRAPPC9, XCL1

Column: 13046_2022_2397_MOESM8_ESM.xlsx-Sheet1-Unnamed_14
Caption: and among cancer types (pan-cancer), using the gene expression signatures of previously published datasets [5**1**]  Additional file 8: Supplementary Table 1. Immune subpopulation genesets
Genes (14): GTF3C1, GZMB, IL21R, KIR2DL3, KIR2DS1, KIR2DS2, KIR2DS5, KIR3DL1, KIR3DL2, KIR3DL3, KIR3DS1, PMEPA1, S1PR5, SPON2

Column: 13046_2022_2397_MOESM8_ESM.xlsx-Sheet1-Unnamed_15
Caption: and among cancer types (pan-cancer), using the gene expression signatures of previously published datasets [5**1**]  Additional file 8: Supplementary Table 1. Immune subpopulation genesets
Genes (12): BTN2A2, CD101, GNLY, KIR2DL1, KIR2DL3, KIR3DL1, KIR3DL2, KLRC1, MICB, NCR1, NFATC2IP, TNFRSF11A

Column: 13046_2022_2397_MOESM8_ESM.xlsx-Sheet1-Unnamed_16
Caption: and among cancer types (pan-cancer), using the gene expression signatures of previously published datasets [5**1**]  Additional file 8: Supplementary Table 1. Immune subpopulation genesets
Genes (28): ABCB4, BACH2, BCL11A, BLK, BLNK, CCR9, CD19, CD72, COCH, CR2, DTNB, FCRL2, GLDC, GNG7, HLA-DOB, HLA-DQA1, IGL, MEF2C, MICAL3, MS4A1, OSBPL10, PNOC, QRSL1, SCN3A, SLC15A2, SPIB, TCL1A, TNFRSF17

Column: 13046_2022_2397_MOESM8_ESM.xlsx-Sheet1-Unnamed_17
Caption: and among cancer types (pan-cancer), using the gene expression signatures of previously published datasets [5**1**]  Additional file 8: Supplementary Table 1. Immune subpopulation genesets
Genes (33): ANOS1, APOE, ATG7, BCAT1, CCL7, CD163, CD68, CD84, CHI3L1, CHIT1, CLEC5A, COL8A2, COLEC12, CTSK, CXCL5, CYBB, DNASE2B, EMP1, FDX1, FN1, GM2A, GPC4, MARCO, ME1, MS4A4A, MSR1, PCOLCE2, PTGDS, RAI14, SCARB2, SCG5, SGMS1, SULT1C2

Column: 13046_2022_2397_MOESM8_ESM.xlsx-Sheet1-Unnamed_18
Caption: and among cancer types (pan-cancer), using the gene expression signatures of previously published datasets [5**1**]  Additional file 8: Supplementary Table 1. Immune subpopulation genesets
Genes (25): ACTR3, ANXA5, ARPC2, ATP6V1B2, BASP1, CD300LF, DAZAP2, EIF4A1, EIF4G2, EMP3, FCN1, FTL, GABARAP, HIF1A, LITAF, NCOA4, OLR1, RAB1A, RHOA, SAT1, SDCBP, SRGN, TEK, TMBIM6, UBE2D3

Column: 13046_2022_2397_MOESM8_ESM.xlsx-Sheet1-Unnamed_19
Caption: and among cancer types (pan-cancer), using the gene expression signatures of previously published datasets [5**1**]  Additional file 8: Supplementary Table 1. Immune subpopulation genesets
Genes (35): C1QC, CCDC88A, CCL13, CCL3L1, CCL3L3, CD300E, CD86, CLEC1A, CLEC4C, CLEC5A, CLIC2, CSF2RA, CYRIA, DCX, FCGR1A, FN1, FSTL1, GPX3, HCAR3, HLA-DQA2, INHBA, LGMN, NGFR, PDGFRL, PDPN, PRKAR2B, SIGLEC1, SIGLEC5, SLAMF9, STAB1, THBD, TNFAIP2, TTYH2, UBD, VCAM1

Column: 13046_2022_2397_MOESM8_ESM.xlsx-Sheet1-Unnamed_20
Caption: and among cancer types (pan-cancer), using the gene expression signatures of previously published datasets [5**1**]  Additional file 8: Supplementary Table 1. Immune subpopulation genesets
Genes (21): ATP6V1A, C1QB, CHST11, CSF1, DCSTAMP, DPYD, FNDC3B, GRP, IL1RN, INPP5F, LPL, LPXN, MMD, PLAU, PLCB2, RAB38, RDX, RRAGD, TACSTD2, TGM2, TIMD4

Column: 13046_2022_2397_MOESM8_ESM.xlsx-Sheet1-Unnamed_21
Caption: and among cancer types (pan-cancer), using the gene expression signatures of previously published datasets [5**1**]  Additional file 8: Supplementary Table 1. Immune subpopulation genesets
Genes (18): CBX6, DAB2, DDX17, HIGD1A, IDH3A, IL3RA, MAGED1, NUCB2, OFD1, OGT, PDIA4, SERTAD2, SIRPA, SPCS3, TMED2, TMX1, UGCG, ZDHHC17

Column: 13046_2022_2397_MOESM8_ESM.xlsx-Sheet1-Unnamed_22
Caption: and among cancer types (pan-cancer), using the gene expression signatures of previously published datasets [5**1**]  Additional file 8: Supplementary Table 1. Immune subpopulation genesets
Genes (8): ATP5PO, CBX1, DNAJC15, ENSA, FOXN3, PRCP, SSB, TPMT

Column: 13046_2022_2397_MOESM8_ESM.xlsx-Sheet1-Unnamed_23
Caption: and among cancer types (pan-cancer), using the gene expression signatures of previously published datasets [5**1**]  Additional file 8: Supplementary Table 1. Immune subpopulation genesets
Genes (27): ALPL, BST1, CD93, CEACAM3, CREB5, CRISPLD2, CSF3R, CXCR2, CYP4F3, DYSF, FCAR, FCGR3B, FPR1, FPR2, G0S2, HPSE, KCNJ15, LILRB2, MGAM, MME, PDE4B, S100A12, SIGLEC5, SLC22A4, SLC25A37, TECPR2, TNFRSF10C

Column: 13046_2022_2397_MOESM8_ESM.xlsx-Sheet1-Unnamed_24
Caption: and among cancer types (pan-cancer), using the gene expression signatures of previously published datasets [5**1**]  Additional file 8: Supplementary Table 1. Immune subpopulation genesets
Genes (30): ABHD2, ACACB, ADGRE1, CAT, CCR3, CD101, CLC, CYSLTR2, EPN2, GALC, H1-2, HES1, HRH4, IL5RA, KBTBD11, KCNH2, MYO15B, PTGDR2, RCOR3, RNASE2, RRP12, SIAH1, SMPD3, SYNJ1, TGIF1, THBS1, THBS4, TIPARP, TKTL1, TRMO

Column: 13046_2022_2397_MOESM8_ESM.xlsx-Sheet1-Unnamed_25
Caption: and among cancer types (pan-cancer), using the gene expression signatures of previously published datasets [5**1**]  Additional file 8: Supplementary Table 1. Immune subpopulation genesets
Genes (28): ABCC4, ADCYAP1, CALB2, CEACAM8, CMA1, CPA3, CTSG, ELANE, GATA2, HDC, HPGD, KIT, MAOB, MLPH, MPO, MS4A2, NR0B1, PPM1H, PRG2, PTGS1, SCG2, SIGLEC6, SLC18A2, SLC24A3, TAL1, TPSAB1, TPSB2, VWA5A
